Gene lists read by software from the paper's tables and supplementary files (Rummagene). Names were converted to human gene symbols, whatever the organism studied; row order is not kept.

Genes (31): OR1G1 OR9G4 SULT1E1 CACNA2D3 OR8H3 KCNA5 UGT2B15 SMO OR8H2 OR5I1 DMRT1 OR2T10 OR2T5 KCNH5 OR56A3 OR4A47 DEFB116 PRSS58 IFNA7 PEX5L KCNC1 SOX14 OR8K3 IFNA8 OR10AG1 TMEM132E OR2T29 OR14C36 ZNF80 KCNA1 OR52E8
Column: 12885_2019_Article_6455.nxml--Cancer
Caption: in detail in Table 3, and we identify, from the univariate COX regression model, **4**  Results of multivariate COX regression analysisBRCASNORD114.16SULT1E1COADDEFB116MIR519COR52E8SNORD113.5TRYX3ESCACACNA2D3KCNH5SMOTMEM132ELUADTCP10L2LUSCREXO1L2PZNF80PAADDMRT1KCNA1KCNA5KCNC1LOC641518OR56A3PEX5LSNORD114.29SOX14UCECIFNA7IFNA8MIR300OR10AG1OR14C36OR1G1OR2T10OR2T29OR2T5OR4A47OR5I1OR8H2OR8H3OR8K3OR9G4UGT2B15

Paper: PMC6937830
